Gene lists read by software from the paper's tables and supplementary files (Rummagene). Names were converted to human gene symbols, whatever the organism studied; row order is not kept.

Genes (27): GATA2, MEN1, NF1, RECQL4, DICER1, TSC2, PTCH1, RAD51B, XPC, SDHC, KIT, FLCN, PTEN, BAP1, MSH3, DIS3L2, BRCA2, APC, PALB2, CDC73, NBN, RAD51C, RB1, FANCA, PMS2, MUTYH, TP53
Column: 13073_2023_1167_MOESM2_ESM.xlsx-Table_S4_LoFP_variants-Unnamed_2
Caption: among childhood cancer patients with WGS data available. WGS identified 31 high-confidence LoF/P variants [5**2**]  Additional file 2. Containing a workbook with three sheets of supplementary tables, Table S4-S6. The first sheet, “LoFP_variants”, contains details on unique loss-of-function and known pathogenic variants in the explorative and validation cohorts. The second sheet, “False_negative_variants”, contains details on false negative variants across all unique variants found in the explorative and validation cohorts. The third sheet, “DNA_yield, contains details on DNA extraction yield from Guthrie cards for both cohorts. For all tables; ID is formed by a letter (corresponding to the column batch the patient is in) and a number (corresponding to the row batch the patient is in). For first and second sheet; HGVS, Human Genome Variation Society (variant nomenclature). VAF, variant allele frequency, alt, alternative variant allele number, X, total read depth for locus, and SB, strand bias, are given for whole genome sequencing (WGS), column batch sequencing and row batch sequencing data

Genes (36): ATM, SMARCA4, GPC3, RAD51B, BRCA2, PTEN, SDHD, TSC2, ERCC3, SMAD4, APC, MLH1, FANCB, PTCH1, PALB2, CTRC, RHBDF2, POLE, STK11, FLCN, CDKN2A, VHL, GATA2, FANCD2, XPA, SDHA, RECQL4, PMS2, DIS3L2, SDHC, RAD50, BAP1, NF1, MRE11, MSH6, KLLN
Column: 13073_2023_1167_MOESM2_ESM.xlsx-Table_S5_False_neg_variants-Unnamed_2

Genes (9): ATM, AKT1, BARD1, BLM, BMPR1A, BAP1, AIP, BRCA1, APC
Column: 13073_2023_1167_MOESM1_ESM.docx-1-ACD
Caption: briefly. For the purposes of full replicability, please see the extended methods in the **supplemental materials**  Additional file 1. Containing supplementary Methods and Results, including additional figures and tables; Fig. S1-S13 and Table S1-S3

Genes (9): CDKN2A, BRIP1, CDC73, CEBPA, CASR, CDKN1B, CDH1, CDK4, CHEK2
Column: 13073_2023_1167_MOESM1_ESM.docx-1-BRCA2

Genes (9): ERCC4, DDB2, ERCC2, DICER1, ERCC5, DIS3L2, ERCC1, EPCAM, ERCC3
Column: 13073_2023_1167_MOESM1_ESM.docx-1-CTRC

Genes (9): FANCI, FANCB, FANCE, FANCL, FANCF, FANCA, FANCD2, FANCG, FANCC
Column: 13073_2023_1167_MOESM1_ESM.docx-1-FAM175A

Genes (9): KIF1B, GREM1, KIT, GPC3, FLCN, HOXB13, GATA2, FH, GALNT12
Column: 13073_2023_1167_MOESM1_ESM.docx-1-FANCM

Genes (9): MET, MSH6, MSH2, MSH3, MEN1, MITF, MRE11, MAX, MLH1
Column: 13073_2023_1167_MOESM1_ESM.docx-1-LZTR1

Genes (9): NBN, NF1, NTHL1, PALB2, NF2, PIK3CA, PHOX2B, NSD1, PDGFRA
Column: 13073_2023_1167_MOESM1_ESM.docx-1-MUTYH

Genes (9): POT1, RAD50, PTEN, RAD51B, PTCH1, PRKAR1A, POLD1, POLE, RAD51
Column: 13073_2023_1167_MOESM1_ESM.docx-1-PMS2

Genes (9): RET, RUNX1, RB1, RINT1, SDHAF2, RHBDF2, SDHA, RECQL4, RAD51D
Column: 13073_2023_1167_MOESM1_ESM.docx-1-RAD51C

Genes (9): SMARCB1, SDHD, SLX4, SPRED1, SMAD4, SMARCA4, SDHC, SMARCE1, SPINK1
Column: 13073_2023_1167_MOESM1_ESM.docx-1-SDHB

Genes (9): TSC1, VHL, TERF2IP, TP53, TERT, WT1, SUFU, TSC2, TMEM127
Column: 13073_2023_1167_MOESM1_ESM.docx-1-STK11

Paper: PMC10013285
